Source: Rummagene, which extracts columns of genes from supplementary tables. Genes are given as human symbols even where the study used another organism, and not in the table's order.

Genes (12): NEDD8 AKT1 GAPDH PLIN1 CUL3 NAE1 ACTB RHOA CUL1 CUL4A CUL2 TUBA1A
Column: cells-13-01654.nxml-Table_3-Antibody

Paper: PMC11475318
